Source: Rummagene, which extracts columns of genes from supplementary tables. Genes are given as human symbols even where the study used another organism, and not in the table's order.

Genes (98): NWD1, HYDIN, TFE3, SPAG6, POU2AF1, TMEM179, ABCG2, SLC2A6, CFAP43, LOXHD1, DNAH6, BMP7, PI15, PRR18, SLC16A12, SPG21, OBP2B, IGFBP7, LRIG3, CMKLR2, WDR31, MARCHF10, EMD, BAMBI, KIF27, EIF3G, GULP1, DTHD1, SBSPON, ARHGAP42, PRLR, COL1A2, KCNJ8, ENPP2, KLK14, COL5A3, SMOC1, KATNAL2, A2ML1, TRPM3, ADGB, ARHGAP19, RNF207, CNMD, ENPP6, INHA, CFAP54, IGFL1, GPNMB, SLC2A12, SLC24A4, MT1X, SPEF2, CPM, F5, FAM227B, DNAH12, BTG4, ARMC3, FCRL5, COL3A1, CCDC60, DDR2, ZNF233, PLCH1, DSP, ADHFE1, CFAP45, BAIAP2L1, WNK4, ZBTB45, VSTM4, NBPF11, KANK1, KL, CLDN1, CLIC6, ROR2, DNAI1, SPATA17, FGFR2, TTC29, TBC1D24, FRZB, EYA4, CAPSL, LIPN, TTLL12, TPPP3, APOLD1, ITGAX, CA2, OGFOD2, PDZRN3, KCNJ13, CD200R1, SYT2, NEK11
Column: ppat.1012530.s011.xlsx-Telencephalon_DOWN_genes-Telencephalon_3dpi_DOWN-regulated_genes

Genes (66): DGKB, ACBD7, ELMOD1, SSPN, MN1, GPR149, PHACTR1, FAM227B, PDE10A, TTC29, DNAH12, VWA3A, AK8, LRRC36, ZPBP, IGSF10, TESC, EVI2A, PI15, OTOGL, AURKC, ADGB, LRRN1, RSPH1, LDLRAD4, CD36, TRHR, DNAH7, COL4A5, CACNA2D3, NRG4, ADRA2C, HTR4, SLCO1B1, DRD1, IL17RD, KCNAB1, TRIL, DRD2, CD302, DACH1, DNAH6, STK33, CA12, FAM47E, ADCY5, PAQR5, CFAP54, VEGFC, SH3RF2, ANO3, PAQR9, P2RY1, PPP1R42, SYNDIG1L, CSAD, LPL, RARB, CCDC39, SMOC2, SPATA17, LPAR3, CRB1, RASD2, GPR88, DNAH1
Column: ppat.1012530.s011.xlsx-Telencephalon_DOWN_genes-Telencephalon_7dpi_DOWN-regulated_genes

Genes (26): AMBN, ZNF185, MYO5C, NUDT16, RHOC, SYT2, ASPHD1, MAEL, DNAH8, KCNS1, TAC3, SIVA1, POU3F3, PJA1, HSPB6, APELA, MRLN, CCDC178, GUCY2C, HAO1, ERICH6, MPP4, SDHD, TMEM275, ADGRA1, TRIM58
Column: ppat.1012530.s011.xlsx-Telencephalon_DOWN_genes-Telencephalon_14dpi_DOWN-regulated_genes

Genes (5): DPP10, LRFN2, NRAP, PTCHD4, ACTA1
Column: ppat.1012530.s011.xlsx-Cerebellum_DOWN_genes-Cerebellum_3dpi_DOWN-regulated_genes

Genes (1163): CHRNB3, CLNK, CATSPERE, EBF2, GALNT14, ATP8B4, ARHGAP40, ODAD4, ENTHD1, SYT10, SLITRK5, PATE2, GLIS1, TIPIN, LYPD8, ADGRB1, PLA2G4D, NDC80, SARDH, L3MBTL4, CACNA2D3, PDE2A, CHRDL1, DTL, THEMIS, CNGB1, CASR, SHOC1, FXN, BAIAP2L1, ZMAT4, SLC5A10, SACK1F, TMEM200A, PDE4C, GRXCR1, SYCP1, SLC26A7, GSDME, MYZAP, CFAP299, GRAP, WNT5B, TPRG1, OLFML2A, CCDC172, COL6A6, ADCK1, IRGM, TSPAN8, COL26A1, FSIP2, PLCB2, SYTL2, STRA6, CFAP57, CGNL1, GPC5, ENTPD5, TNNI1, AIFM2, B4GALNT3, ADGRG2, NT5E, CENPO, MIS18BP1, FAM114A1, HEPHL1, GFRA2, XDH, TPH2, SRGAP1, DIAPH3, DNAH10, TMEM132D, PPL, AKAP3, HFM1, IGF2BP3, HNF1B, IGFL1, M1AP, SLIT2, SLC36A2, ASB15, PLA2G4A, CYLC1, TSHZ2, CPED1, MMS22L, MYO3A, XKR5, CNGB3, SLC12A1, ISM1, CHRNA6, NR1H4, FAR2, KIFC3, EDN3, KIF4A, TSPAN18, DMGDH, C6, PKHD1, ZFAT, TNFRSF10C, TOX3, KIF15, ESRRB, ZPBP, MARCO, TMPRSS12, PAPPA2, TECRL, TTPA, DLGAP5, TMEM150C, CYYR1, ADAMTSL2, COL16A1, GABRA5, PAH, CUBN, PIK3C2G, TMPRSS15, KCNH5, NUF2, CDCP1, COL13A1, HENMT1, LDAF1, TEKT5, CHRM3, SPNS3, AK8, CCDC192, SULT1E1, WNT3, CENPF, AGBL1, PXDNL, HTR3B, NTN1, CCDC83, IL36R, SLC18A1, BFSP2, KIAA1210, SUGCT, KIF14, UMODL1, DCDC2C, KCNJ4, ERG, LIN28B, LHX4, PLXND1, FAM227B, MYBPC3, MASP1, MYBPC1, CAPN8, SPATA16, CD82, USH1C, CAPN13, CALD1, PROX2, DEPTOR, PON3, GTF2H5, RHOJ, PDILT, VGLL3, ALPK2, POPDC3, CENPK, CIBAR2, MGAM2, KIF24, PAQR5, DHH, GNA14, CCDC38, CD160, TBX20, MYH1, CARD10, ZGRF1, TOPAZ1, POC1A, CCDC171, RAB3B, TDRD9, SLC18A2, MYH11, HSD17B2, SUSD5, BIK, MECOM, TTK, ARHGEF28, XIRP2, EDNRA, SMC1B, NECTIN2, UGT1A1, PDGFC, KIF20B, SPATA18, WDR64, GABRG3, BRCA2, MYO5B, CEACAM1, CLHC1, COL14A1, FOXD1, MYOCD, ADRA1D, RAD9B, CHMP4C, PRDM5, CCDC178, PROB1, TLE2, TMEM45B, SAPCD2, MSH4, PROM1, IMPA2, ANO2, STAB2, SLC6A20, SVOPL, BICC1, OCA2, WNT8B, TOX2, TAFA4, FRMPD1, CPNE5, EFHC2, ITGBL1, LIPC, ITGAM, GCSAML, RFX6, DNAJC5B, OTOGL, KIF18A, MROH9, ADGB, XXYLT1, ZNF254, TMPRSS4, OSR1, SLC9C2, TNNI3K, BCHE, AXDND1, ADCY4, FSIP1, TNS1, APOBEC2, DACH2, HYDIN, PAK6, DMRTC1B, VEPH1, SYNPO2, MORC1, PLAAT5, CPQ, XRRA1, MT-ND6, PHLDB3, MEDAG, PP2D1, LUZP2, STX19, ADGRD1, DCX, CDRT4, MGAM, POLE, ANXA13, TG, ARHGAP10, FTCDNL1, PTPN20, KIAA1217, GRAMD1C, TMPRSS11A, GREB1, DMBT1, FBXO15, DNAH14, SLC9A4, GATA4, COL11A2, PAPLN, ADCY2, PLCH2, B3GAT2, CCDC169, TYRP1, DLGAP2, NBPF6, BTLA, CEP72, DNTT, PEBP4, NELL1, ARHGEF38, PTGIS, GRIK4, LGSN, MGAT4C, KCNK2, BLK, MCM2, MUC20, CPNE8, MLNR, RAD21L1, JCAD, TYR, AADAT, FBXL13, RGSL1, VWC2L, TMCO4, ANKRD36C, PPP1R1C, ACSM1, SPTLC3, PCDH12, ASZ1, AQP9, FGF10, PLA2G5, PKHD1L1, KCTD16, DPP10, GPR149, ADAMTS17, PLS1, GPSM1, SHB, SLC25A21, DDR2, ALDH1A2, P2RY12, FGGY, RAD54L, WDR49, YIPF7, ARHGAP28, FRK, BMP4, KCNQ4, OTOG, TRAPPC3L, TDRD5, POLA2, COL6A3, LRP2, TRPA1, ADGRF5, AMOT, C8B, MINDY4, COL28A1, SACK1B, BMP3, AQP7, LTBP1, LVRN, CHRNA7, ACKR2, SNTA1, MCTP2, SPATA21, CCN4, PIGC, OTOA, SLC24A1, CAGE1, GSTCD, SCML4, NOX4, SHISA7, ANGPT4, SYTL5, AR, ABCB11, NETO1, ITGB6, RAG1, TTC6, ANKRD45, CNBD1, UGT3A2, BCAS4, RNF212B, PCDH15, CCDC18, OVCH1, HPGDS, NFATC1, MYO15A, PLAC1, SLC6A12, PRKG2, UGT3A1, PRSS12, TINAG, HS3ST5, ADGRA3, RTP1, SLC27A2, JPH2, ATAD5, EFHB, ZNF831, SLC6A11, EYA2, TRPC7, DENND2C, PNPLA7, CHEK1, FSHR, TRABD2A, FAM216B, MYOM1, KLRK1, SLC13A1, SPATC1L, NEMP2, ERVMER34-1, WTIP, CENPP, LDB3, FGD5, CFAP52, GADL1, TMEM45A, LRRIQ1, SKA1, SLC26A4, RUNX2, DRD5, LRMDA, NKD1, MATK, EPHA6, CCDC39, ITIH5, ASAH2, BTD, SCARA5, TGM6, LTBP2, RAB38, CCBE1, MUC19, CPM, UPK1B, PGR, STK31, MOXD1, MEIKIN, FZD6, ATAD2, SLC27A6, RYR3, SEMA6D, APOB, BEND5, PKD2L2, FREM2, TRPC6, RPL31, POLN, SULT6B1, PPP1R12C, ACAD10, DNAH5, PLLP, KATNAL2, KHDC1, PHLDB2, PLG, MALRD1, NUP210L, DNAH3, TGM3, FILIP1, C9, PPARG, EDAR, LEUTX, PLEKHG7, ADAM7, OSTN, CLEC19A, CATSPERB, DAO, SPAG16, SNX7, SEMA5B, ITGA9, LAMC3, EPHA5, COLEC12, CD96, PROCR, EGFL6, MEI1, PMFBP1, DDX4, DDC, LMCD1, COL19A1, HSD17B3, PTPRQ, CFTR, DEUP1, VEGFC, PRELID2, WIF1, DNAH2, PDZD9, RP1, SCEL, SLC12A8, CERS3, CDH17, GAS2, TBX15, RBM46, KCNN3, PKP1, NXPE2, SPAG17, STAT4, C1QTNF7, USP43, LRFN2, SHISA9, COL24A1, PTGS1, CARD14, TMEM38B, PRR5L, ZSCAN5A, CCR6, GRIP2, ADAMTS3, ADAMTS16, TEX15, MARCHF10, FERMT1, GBP7, TDRD12, WDR72, ANO1, RIPOR3, STAC, MYH15, TMEM182, RGS13, VIL1, WDR88, NTN4, OR10Q1, IFT140, DMRTA1, CD109, ANKRD30A, GTSF1, RASGEF1B, TCEA3, DCAF8L2, CHSY3, CDK15, CDC20B, CNMD, KHDRBS2, DCDC2, TNFRSF8, MYO3B, LPO, KYNU, SHCBP1, KCNB2, CELSR1, ARSF, CCDC146, ATRIP, LIX1, INPP5J, CDC45, TMIGD3, POLQ, MAD2L1, POU2F3, MET, SRD5A2, SYK, MAMDC2, MRC1, GLI2, INSC, SCN7A, RTN4RL1, LRRC36, ZFHX3, CLDN16, FAM186A, SLC7A13, SAXO1, KLHL13, GDA, SIAE, CASZ1, SYTL3, SYNC, SPTA1, IGFN1, TRABD2B, TAFA1, SPATA17, PARD3B, LRRC17, NPSR1, DPH6, CCDC141, TMEM236, RAD51, LRRC75A, POF1B, HRH1, DNAH6, DBX2, SERPIND1, RECQL5, ADGRG4, ABCC12, GABRA3, GCK, TWIST2, NCALD, ARHGAP8, SMOC1, IQCM, CCDC150, CCDC77, AOAH, GUCY2F, LPA, BOLL, SCN10A, ESRP2, LYPD6, KCNS3, LAMA4, HSF2BP, ACTN3, MRLN, XKR9, CPXM2, EFCAB5, SDK1, CFAP99, FAT3, GPR139, CWH43, LRIG3, LRRC63, F13A1, MYO1H, MROH7, SEMA3D, REXO5, LEKR1, NRAP, PIWIL2, COL5A1, GRHL2, KCNU1, ASPM, SORD, ADHFE1, PPARA, EDNRB, ATP10B, ENPP3, BMP8B, CDH12, FHL5, NINJ2, DNAH17, EFCAB8, MELK, ABCA4, SLC30A3, TMC2, ARHGAP18, TBX4, MASP2, SCN9A, CKAP2L, MYLK, AFAP1, ITGB3, NUSAP1, CDKN3, P2RY14, TRPC4, RBM44, KLB, CKMT2, SLC15A1, TBXAS1, CLTCL1, LHX6, AGMO, RHBDL2, DISC1, NPHS1, RFC5, GLIPR1L2, EVA1A, TPTE2, CLDN10, TRIM55, CCDC102B, ADAMTSL1, ADAMTS12, MYH13, EXO1, EBF3, AHRR, PHF24, KNL1, PXDN, IL20RB, ITGA8, PKD1L3, DNAH8, AKNAD1, CACNG3, ESD, PDE7B, MYO18B, ENPP6, ELFN2, BNC2, NSUN3, MMRN1, KCNQ1, IMPG2, CEP128, FBN2, ITGA2B, NLRP9, COL25A1, EFCAB6, SLC15A5, HAPLN1, FREM3, ACSBG2, RTKN2, REC114, DOC2A, SLCO2A1, PACRG, TNN, STK33, EPHA10, ACTL8, LOXL2, STKLD1, OLFM4, ACP3, ANKRD55, ABCB4, SUN3, IL1RAPL2, WWC1, PRLHR, PARD6G, MUSK, IRAG1, CDH4, WIPF3, WDHD1, SLC7A11, ESR2, RAI14, ABCC9, OTOP3, CFAP47, EGFLAM, MOGAT1, SHC4, CMKLR1, AGBL3, COL5A2, DSC3, HMCN2, NCAPG2, TEX11, ITPRID1, ANO4, RARB, LNX1, UNC93A, SLC5A1, KCNG2, IQCH, DCHS2, SLC2A9, NGEF, ABCA12, TSHR, IMPG1, CORIN, CACNA2D4, EMP1, PAX5, HMGA2, SYT6, PPEF1, TNIP3, PAMR1, CARD11, SCUBE1, ZDHHC19, OPALIN, PRR11, FGF13, SGCD, RHAG, CRISP1, PTGER3, SOHLH2, SLC9A2, TPK1, HPGD, WFDC3, LACC1, SH2D4B, STPG2, SORCS2, VIPR2, KNTC1, SLC5A8, HORMAD2, ANO7, CENPE, GALNT5, SHPK, THSD4, TMEM154, EHHADH, FAM81A, DGKK, CD180, CPNE4, RXFP2, UGT2A3, IGF1, TEX14, SLC25A48, CYSLTR2, HAO1, SLC6A4, COL22A1, DEPDC1, DCDC1, EYA1, ACOX2, CCDC191, PCDH11X, BMP7, LMX1B, KIF11, C8A, ANKFN1, PPP2R3A, CD226, SIM2, ASIP, VIT, CC2D2B, NFAM1, DTD1, SLC38A4, CCDC13, KLHL14, RIMBP2, TLL2, EPYC, BUB1B, AURKA, ROS1, FAM53A, HTR4, ADAMTS20, TICRR, CCDC88C, TMEM207, LGR5, MLIP, EDA, VWA2, LIPI, PRSS48, SLCO1A2, KIF6, MGAT4D, DDIAS, NECAB1, TPO, ARHGEF39, TMC1, PCED1B, ARHGAP19, SIM1, ZFPM1, SYCP2L, CFAP61, GPRC6A, CCDC73, COL11A1, FILIP1L, ESR1, DENND2A, ADAM12, GDPD4, TTC29, TNFRSF19, NKAIN3, ST6GAL2, ITPR3, NR5A2, QRFPR, DNAH11, ADAMTS6, LRRC9, MYLK3, LMO1, SH3RF2, PIK3R6, KIF17, DHRS12, TRPV3, SLC17A8, GYPC, GGT1, STS, DAPK2, B3GLCT, P2RX3, SI, GFRA1, ZNF185, IL37, ZCCHC4, OTC, SNTG2, DARS2, FER1L6, SOX13, ATP12A, ATP6V1C2, CASQ1, CYP2C9, IL23R, DNHD1, TCERG1L, POU6F2, CPB1, TMPRSS11D, SSC5D, RSPH14, ASMTL, HEPACAM2, WDFY4, PHEX, MYOM3, DEPDC1B, BANK1, COL4A5, LAMC2, LY86, HHAT, PLB1, ST8SIA6, CFAP58, PAGE4, PSKH2, KIFC1, PDE6C, HSPA12B, JUP, LHX5, ATP6V0D2, NMNAT3, MMP28, GNAL, PTH2R, CCDC33, ERCC6L, SLC22A2, TRIM71, LCT, TDRD15, CFAP206, FBLN2, PKD1L2, CCDC158, PAWR, PIEZO2, PALD1, PKD2L1, CIB4, IL33, TSBP1, USH2A, OPRM1, SLC28A2, MYH2, PTPN14, MYLK4, SLC38A12, CPAMD8, FBLN7, TEKT3, SATB2, GRTP1, STXBP6, CFAP77, DNAH7, LRP5, ABCA13, METTL21C, ALOX5, ABCG2, PNOC, SLCO4C1, GRB14, CDH1, FOXP2, FBLN5, GPR156, GALNTL6, GLP2R, LRRC18, PGM5, KLHL1, KCNC4, CYP4F22, PTP4A3, MYO7A, SGCG, ACBD7, TEC, KCNG3, FGF7, HS3ST3A1, NUGGC, STK32B, NID2, TBX5, FAM178B, PDE11A, TDRD1, KIF7, ADGRG7, AGTR1, LRRC34, CNIH3, CHRM2, DYSF, ZBTB7C, CROCC2, CFAP300, NLRP5, MYO5C, REC8, CDH9, CCDC15, FAXDC2, GPC3, NEURL1B, RIMS4, FRAS1, ABI3BP, FIGNL2, ADAMTS19, RSPO2, LRRC53, ALDH1A1, MCMDC2, EPHA3, GXYLT2, UBE2U, BMP5, ODAD2, CLCA2, CEP152, MYO1B, CR1, ATRNL1, GLRA3, LYPD6B, COL4A6, COL4A3, WDR31, TACR1, LRRC7, SCGB3A2, DNAI2, MACROD1, COL4A4, SDR42E2, MROH2A, CDC25C, TMEM71, SMC2, LRRC2, MN1, CLCN1, MTCP1, CSGALNACT1, PI15, HAL, DKK2, MRO, SLCO6A1, RGS3, C5, RAD51B, GC, F13B, ACSS3, NSUN7, TP63, PIWIL1, ACOT12, TFCP2L1, EML3, MEI4, HCRTR2, TNFRSF13B, NPR3, MYL1, MPPED1
Column: ppat.1012530.s011.xlsx-Cerebellum_DOWN_genes-Cerebellum_7dpi_DOWN-regulated_genes

Genes (29): SLC36A2, RTL5, FCRL2, DYDC1, NCMAP, NCAPG, RASSF9, MMRN1, SLC28A3, SLC6A20, TCAP, JOSD2, FRMPD2, USH2A, MATN2, SYT17, ACOX2, SDK1, CLXN, SMIM35, PLEKHG7, ARMH1, RGSL1, GUCY2F, MALRD1, TM4SF19, MROH9, NT5E, SLC47A2
Column: ppat.1012530.s011.xlsx-Brainstem_DOWN_genes-Brainstem_3dpi_DOWN-regulated_genes

Genes (29): LRRC17, MAML3, ADAM12, SYNPR, KCNK2, TBX15, GUCY2F, LYPD6, OSR1, EMP1, MYLK4, SLC6A20, RASGEF1C, EGFLAM, SERPIND1, CPAMD8, MCTP2, PRDM6, DSP, PDE1A, CAVIN2, KCNJ16, GHR, BMP6, TMOD1, CABLES1, PKP2, THSD4, CCND2
Column: ppat.1012530.s011.xlsx-Brainstem_DOWN_genes-Brainstem_7dpi_DOWN-regulated_genes

Genes (11): HOXC4, CHRDL2, MRPS7, NCBP2AS2, HTR6, CHRNA1, CACNA1G, NR4A3, FAM9B, PSMG3, GPNMB
Column: ppat.1012530.s011.xlsx-Brainstem_DOWN_genes-Brainstem_14dpi_DOWN-regulated_genes

Genes (123): SMO, CCDC80, POU2F3, INSYN2B, AQP1, PDE1A, ITIH2, SERPIND1, MLIP, FILIP1, CAVIN1, OGN, RASSF9, GASK1A, FAM162B, CREB3L1, LTBP4, ENPEP, LRRC66, MCOLN3, CRISPLD2, BMP5, HSPG2, GASK1B, VWA2, ALDH1A3, RAB38, PRX, SLC6A20, ARHGAP19, WNT5A, FBLN2, PLPP3, COL6A2, MALRD1, COL28A1, ANGPTL7, TIMP3, ACTG2, FCRL1, THSD4, MME, RSPO2, SERTAD4, EGR1, MAF, TNNT3, KCNK2, TNXB, ADGRD1, ASB2, IL34, FOXP2, SLC26A7, ACOX2, KLF5, KIAA1671, TM4SF19, TSPAN11, PEBP4, SLC9A2, MAMDC2, FNDC1, RANBP3L, HLF, CRISPLD1, ALDH1A2, CACHD1, MPZ, ADAMTS12, SFRP2, PTN, BICC1, ADAMTS2, MCTP2, ATP13A5, PDGFD, PPP1R35, ALX4, MATN2, UBA52, IGF1, HSD11B2, COL21A1, TSPAN18, SLC22A8, EPHX1, DPT, MMP2, MYH2, DACT2, LAMA4, CCN3, SSC5D, COL15A1, EDA, NGFR, WDR86, PDE4C, AQP7, SLC13A4, IL31RA, GAS2L3, GPR149, OTOGL, ITGA11, NR2F2, PTGDS, NREP, DCHS2, COL13A1, CYP39A1, NRK, COL5A1, AKR1C1, DCN, ITIH5, AHNAK, SLC7A11, DRP2, SGCG, FBP1, PI15
Column: ppat.1012530.s011.xlsx-Sp-cord_DOWN_genes-Spinal_cord_3dpi_DOWN-regulated_genes

Genes (9): PI15, CLEC1B, WNT5A, FREM1, SEL1L3, COL13A1, PTN, NREP, APCDD1L
Column: ppat.1012530.s011.xlsx-Sp-cord_DOWN_genes-Spinal_cord_7dpi_DOWN-regulated_genes

Genes (20): ATP13A5, KCNJ8, ITGA10, KLF2, FOS, CCN3, SERPIND1, SLC26A7, KLF4, ATP13A4, ATP1B3, PTGDS, SULT1B1, NPM2, MYOZ2, NFATC2, DUSP1, RNF40, LMOD1, GSTM5
Column: ppat.1012530.s011.xlsx-Sp-cord_DOWN_genes-Spinal_cord_14dpi_DOWN-regulated_genes

Genes (275): TLR3, PI4K2B, SERPINA3, RABAC1, NIBAN1, CENPB, NOP56, DGAT2, PLEKHA4, GABRA6, FGFBP3, AGR3, DOK3, ZNF513, PARP14, CYBB, IFI27, IFI6, NXPH3, TFIP11, G6PC3, LRP10, SARDH, GLRA2, TXLNB, LRRC53, SPHKAP, IFIT2, STOML1, HERC6, MAOA, ZFPM2, CBARP, KIF20B, BAIAP3, STAT2, DHX37, ZC3HAV1, GCA, ABI3, MORC1, RNF114, CD68, KYAT1, GLRA3, BRIP1, KLKB1, DNAH3, SHISA6, APOL2, SERTAD1, MEX3B, IFIT5, ITGA2B, HPN, LYVE1, LGALS3BP, BTN3A3, ADAR, ETV7, SLFN5, GMNC, IRF9, HAUS3, LXN, C1QA, CASP4, SAMHD1, GTF3C6, BUB1, CLEC5A, DHX58, TDRD7, PATL2, IMPDH2, TMEM145, RIGI, NUB1, EPSTI1, TUBB2B, CLRN1, PMVK, LAMP3, TAF7L, CD180, NLRC5, NAA38, TNFSF13B, RPL32, RBM43, UNC93B1, DNAJC30, RHBDF2, TRIM14, SLC15A3, DERL1, MRPS15, ITGA4, TMEM176B, B2M, CNIH2, IFIT3, ANAPC15, ZNFX1, DDX49, FBXO6, SLFN12L, PTK2B, TTC22, MPEG1, CASS4, PHF11, PSMB8, TRIM65, OASL, IL15, TRIM21, C1QC, SLC9C1, CARD19, TSEN54, SCIMP, NIFK, CCR1, MFNG, SMIM29, ZNF830, ALG3, HRAS, BTN3A1, COL6A6, ANKFN1, NPFFR2, RPL19, ACSM3, CLPTM1L, STMND1, NUGGC, S100A16, PPP6C, DDX60L, PML, MMP24OS, TFPT, SLFN11, IRF1, MICOS13, STAT1, VKORC1, PARP12, CCDC81, MCM6, ACTR8, HTR1A, OAS1, GIMAP4, IQCF2, MED22, F11R, GBP3, LYZ, CERCAM, SP140L, IFI44L, CXCL10, EN2, RARG, IFIT1, HELZ2, IL18BP, PRR11, TTLL10, EQTN, FAM111A, GRTP1, OAS2, PARP2, TMEM50A, TMEM62, APOL6, TMEM158, LDB1, POLQ, P3H4, BST2, PLEKHG7, OAS3, FER1L6, NNMT, ADGRG2, IL17RC, KLHL26, GADD45A, PPP1R15A, ERAP1, JCHAIN, CCBE1, IKBKE, RNF213, CKAP2L, HNRNPA1, STX3, IFT46, ZCCHC12, PLAC8, WDR18, ZNF778, LAMA1, CNGA3, BCAM, FKBP10, RSAD2, SMPD1, CCDC51, BBOX1, CEP131, TRIM56, TRIM22, IFI16, UBE2L6, ACAP3, ARFRP1, TAP1, EIF2AK2, MX2, BHMT, TNFSF13, SLC25A1, FRAT2, SAMD9, DDX60, STARD5, IFIH1, XAF1, TSPYL2, SH2B2, WDR24, F13A1, C3AR1, SP110, FAS, PSMB9, USP18, GIMAP5, SH3YL1, IFI44, DCAF4L1, COMT, HHIPL2, HERC5, ACHE, AGRN, NUDT10, TRIM25, MIF, PRR36, ST14, DTX3L, MX1, PARP9, SIGLEC1, CD274, IDO1, CHGB, LOXL2, SERTM1, SECTM1, REELD1, TXNRD3, SAMD9L, CMPK2, TMEM18, MRPL51, NMI, MRPL40
Column: ppat.1012530.s012.xlsx-Telencephalon_UP_genes-Telencephalon_3dpi_UP-regulated_genes

Genes (448): HAX1, HS3ST3A1, MST1R, FKBP5, BTN2A1, APOL6, KIFC1, CTSO, CYTH4, MLLT1, XAF1, PCGF1, HTR3A, IPO4, ZNF526, IRF2, TRIM38, IFIT2, CD274, ARRDC1, MND1, GPR45, AARS1, RNF213, BNC2, ENGASE, DXO, NEIL3, THOC5, CD9, LYZ, C7, RPS21, RAB39A, IFIT3, EIF4EBP1, TMA16, TAP2, NAGK, PSMF1, IKZF1, SEMA7A, EIF2AK2, IFI30, CCDC192, CDKN2D, PARP14, DHX58, KCNK13, EFTUD2, PIK3CD, RIIAD1, IDO1, SBNO2, PARP15, EIF3G, ARRDC2, AGR3, SRPX2, RAB27A, STAB1, ORAI1, RRP9, ZNF185, MKI67, POLR3GL, PSMB3, MOCOS, CAMK2D, MRPL36, FAM131C, ROGDI, SHISA7, IKZF3, TAPBPL, CCDC159, RIGI, HSPB8, CNPY1, PIH1D1, EFNB1, PTER, MOB3C, ADA2, CC2D1B, NUB1, SGO2, IFIT5, NCAPH, PDCD1LG2, SCIMP, PLSCR1, STIP1, BAK1, TRIM14, CDH19, PSMB9, TNIP2, NDUFAF3, PTGER3, CD6, CIITA, OAS2, GIMAP6, SPI1, PSME1, CD300E, OAS3, MRM2, SOD2, TGM2, LLGL2, OIT3, KMO, FAS, ETV7, SAMHD1, SLC38A7, TAP1, NDUFC1, IFI44L, TMEM171, SUOX, LCP1, JADE2, SPATC1L, C3, DENND2D, USP18, TDRD7, RSAD2, NOP56, NMI, CASP8, EDA2R, ID3, APOBEC3G, PARP3, GBP3, CARD19, PATL2, ZNF691, MIEF2, MT2A, AGRN, GTF2H4, TCF19, MAP1S, SLC27A2, SP110, OSGIN1, ELOVL7, CASP12, IL18BP, ZNF396, ZNF514, DNPEP, H2BC11, RHBDL3, VSIG4, INTS1, TPRKB, GMPR, ZDHHC22, SYTL3, RGL2, HERC6, IFIT1, IFI16, MELK, CNN3, MOV10, STAT2, GLRX, EGFL7, TMEM214, DDX55, TRIM5, FTSJ3, MPEG1, FAM111A, EFHD2, ZC3H12D, PLP2, BTN3A1, ABCC2, HINT2, NCF2, NOP14, SYCP2, SPP1, LYPLAL1, CD44, NCKIPSD, GADD45B, NUDT17, FCAR, RPSA, BATF2, DDX60L, TRIM22, SPHKAP, GDF11, UBA7, LAMA3, P4HA2, CYTIP, ABCB4, APOL2, PANK4, GIMAP5, TNFSF8, SULT1B1, HDDC2, NAPA, ARHGAP27, KMT5C, IL15, ZC3HAV1, SERPING1, SHISA5, EBF3, LAPTM5, PARP9, POR, FGD3, LAP3, DNAJC12, OSMR, DOCK8, ZNF625, LYN, PI4K2B, APOL4, LGALS3BP, SLC25A37, WARS1, TBC1D24, TTN, FBLL1, KLHL25, SLC61A1, F3, MXRA8, HELZ2, CP, CDCA2, CMPK2, IL17RC, DENND1C, ERP27, EPSTI1, BARX2, HIRA, PPP1R13L, CASP7, TIPE1, NIFK, TNFSF10, ELAVL2, MAF1, CGAS, PTPN22, SHCBP1, IRF1, MLKL, OGFOD3, SLFN5, ASB2, SLC4A2, CYBB, RBM43, CLU, BCL6, OASL, ALPK1, NOP16, NEURL4, PARP12, OAS1, DTX3L, DMAP1, GIMAP8, RHBDF2, IFIH1, DQX1, CCDC69, CD163, DNAJB1, TRIM25, CARD16, PRDM1, HYPK, EN2, WDR74, SCRT2, TACC3, DDX60, SIX4, ROMO1, CXCL10, FCGR2B, PSMB8, ENHO, C1S, SP140L, MCM3, PARPBP, IRF9, HSPA1A, ERAP1, LRRIQ3, DPYS, SKAP1, SAMD9L, SLC15A3, HSPD1, CORO1A, MMP15, HMOX1, AMIGO1, DDIT3, RASSF4, PHF11, CXCL11, DAPP1, ZBTB7B, C1QC, ARID5A, IFI44, USH1C, IFI27L2, CCDC134, TENT4A, ADAR, PLAC8, ERAP2, MX2, VWA3B, TIGD6, TRMT44, GCH1, BTN3A3, TRIM56, TXNRD2, PLEKHG7, LSM8, TNFSF13B, SRGN, PML, NME4, STAT4, PTPRC, NALF2, TCAF2, CHRM4, HRK, ABRACL, BRSK2, RUNX1, MAP4K1, PPID, TIMCC, RAB15, IL1B, GPR141, TRIM69, LAMA1, IMP3, MX1, NIBAN1, SLCO2B1, SIPA1, KIF19, GLIPR2, SLC35A4, NPAP1, GLT8D2, TCTA, GIMAP7, CUEDC2, INHBB, SP100, RGS1, B2M, ADAP2, PRR7, SHB, RRBP1, RHOF, PIK3AP1, SEPTIN12, HDHD3, FUOM, CASP5, SLC22A4, IFI6, USF1, SHARPIN, MAP2K3, HMCN2, TIMM10, MUC4, NOTCH1, SERPINA3, GIMAP4, PLEKHA4, ZNF428, NT5DC3, STAT1, ENG, ITK, PRRG4, SERTAD1, BOLA1, CARD11, SIGLEC1, A2ML1, FGD2, LCP2, WAS, SPATA6L, UBE2L6, ANXA1, DHRS9, NLRC5, PIK3CG, MGAT1, APOD, TMEM63A, LY9, ARFRP1, IFI27, SEMA3G, GHDC, RNF114, VWF, CHI3L1, CCDC175, GRID2IP, SURF6, HERC5, ZNFX1, TNFRSF1B, VAMP1, RNASEL, DYNLT1, CDC25B
Column: ppat.1012530.s012.xlsx-Telencephalon_UP_genes-Telencephalon_7dpi_UP-regulated_genes

Genes (370): FYB1, CPVL, UNC93B1, ATP2A3, CKS2, MVP, ANKRD22, IFIT3, C1S, GPR143, DHX58, IFI44L, ZNF267, UCP2, ZDHHC13, ZC3HAV1, MCOLN2, DOCK2, PTGER4, NDC80, GYPA, PTPRQ, SLA, BTN3A3, LCP1, NLRC5, TLR7, TRIM22, P2RY6, BIRC3, RNF19B, ARHGAP25, BCAS1, NFATC1, SCML4, SIGLEC14, IDO1, TCEANC2, ARHGAP24, CXCL11, PLCG2, TRIM21, DAPP1, PDCD1LG2, CGAS, P2RY8, RAB27A, ITGAM, RPL39L, COTL1, TNFSF13, ADA2, IRF9, SAMD9, ARHGAP30, CD6, DOCK11, IL4R, SLC2A5, ELK3, IFI6, IL1B, LHFPL1, IL13RA1, BST2, ERN2, TNFAIP8, ADGRG5, KYNU, B3GNT5, RNASEL, ERP27, PARP12, BUB1, TLR2, TGIF2, RPS6KA1, IFI44, TOP2A, PIK3R5, B2M, AKNA, WIPF1, NCKAP1L, PARP14, PARPBP, CLDN1, CTSZ, NMI, CDKN2D, DDX60L, CD300LF, GBP3, IGSF6, ST6GALNAC3, CD80, HCK, SECTM1, ANKRD44, RPS20, SMARCD2, UBASH3A, TREML1, SLAMF1, CDKN1A, FGD3, TC2N, LILRB1, BATF3, IRF1, RASSF4, CASP8, GAB3, PSMB9, ERAP1, ITK, CYTIP, PTPRC, LAPTM5, RGS19, ERAP2, GIMAP8, INPP5D, ETV7, FAM149A, ALPK1, IL7, SLC16A4, CINP, RREB1, KEAP1, MBNL3, IRF4, DHRS9, CD48, BRCA2, OAS2, PLD1, IL21R, TIPIN, GPR141, IL10RA, SAMD9L, ODAD2, XAF1, LY86, NCAPG, CASZ1, FCRL5, GPR174, NAIP, SRGN, IFI27, TGFBR2, GATA6, PATL2, LMO2, CYSLTR1, HERC6, GLMP, IER2, TLR3, ITGB3, SIRPB2, IRAG2, CHRNA3, RIGI, GAL3ST4, TNFSF10, SP110, LCK, PGP, WARS1, HERC5, APOL2, TP63, DDX60, IL18RAP, PIK3CG, AOAH, AGR3, ARHGAP15, ZFP36L1, NMUR2, CD274, CXCL9, POFUT2, IFIT2, SQOR, RUNX1, TTK, RAD51B, SUCNR1, IL18, CASP10, RNF135, STAT1, KIF4A, LSP1, PARVG, TMCC3, LY9, MX1, IL2RA, CCR1, IKZF1, NIBAN1, SFXN3, SUSD3, DENND2D, CCDC69, USP18, SLC35D2, LGALS3, TRIM25, FGD2, GIMAP1, BLNK, IFIH1, CXCL16, SKAP1, RAB7B, PTPN22, SLAMF6, DEF6, CHI3L1, BPHL, XAB2, CARD11, VWA3B, CLEC3A, IRF8, SCIMP, RBM44, GDPD2, CD5L, MKI67, LYN, SLAMF8, STAT5A, SIGLEC11, CD44, CSF3R, LCP2, TLR4, MALRD1, DOCK8, UAP1, RPL28, SINHCAF, ERVW-1, TLR6, APOL6, SP140, MPEG1, CYBB, NEIL3, FCGR1A, SFR1, IL15, RNF213, RHOH, AIM2, FAM111A, GIMAP6, TRIM38, MELK, BANK1, MX2, CCL8, PARP9, REL, ALKBH6, CIITA, KCNK13, STAP1, MSR1, FMNL1, OAS3, CD28, GIMAP4, YIPF1, TFEC, BTN3A1, C3AR1, ADAM28, HPS3, ZC3H12D, IFI16, TMEM140, CLEC12A, ITGAX, SP140L, CLEC2D, CD69, THEMIS2, POLM, PRELID1, SP100, SERPINA3, CDK1, PIK3AP1, TRAF3IP3, BIN2, IFIT1, CD74, ACP3, IKZF3, IL2RB, ICOS, TLR1, IL7R, PSMB8, OLR1, TMEM156, CYP4F12, HMOX1, ATP8B4, CDHR3, PYHIN1, CLEC5A, TRIP6, DEPDC1, MNDA, RGS18, STAT2, RASSF6, LYZ, UBA7, C1QA, DSE, GRAP2, MYO1F, EPSTI1, TREM2, SYK, CXCL10, RNASE6, IQGAP2, CTSC, GPR17, OASL, CLEC2B, BTK, VAV1, CASP5, FGL2, CNTLN, CENPF, ITGA4, KCNQ1, KLHL6, LY75, MGAT4B, THEMIS, THSD4, FAS, WDFY4, TBXAS1, BUB1B, APOL4, P2RY10, PLAC8, CLNK, SPC25, RBM47, C3, TAP1, BAZ1A, RELA
Column: ppat.1012530.s012.xlsx-Telencephalon_UP_genes-Telencephalon_14dpi_UP-regulated_genes

Genes (9): OASL, PLAC8, ISG20, IKZF3, IFI44L, DNAH6, GPNMB, SKAP1, PDE11A
Column: ppat.1012530.s012.xlsx-Telencephalon_UP_genes-Telencephalon_21dpi_UP-regulated_genes

Genes (88): DDX60, TRIM22, TAP1, ETV7, IFIT5, SERPING1, NTF3, ITGA4, RIGI, TRIM21, PARP12, MPEG1, ZC3HAV1, SAMHD1, FAM111A, ETS1, SP110, PLAC8, MX1, USP18, PARP14, PML, CD302, HERC6, RGL2, F13A1, DHX58, IFI16, STAT2, IFIT3, PARP9, TAPBP, APOL6, OAS2, CYSLTR1, BUB1, HERC5, IFIH1, BTN3A3, CYBB, PSMB9, MX2, APOL2, SLFN5, GCA, UBE2L6, IFI44, SP100, TRIM14, CLNK, NLRC5, XAF1, EPSTI1, MSR1, HELZ2, TNFSF10, B2M, ZNFX1, PPP6C, STAT1, RNF213, ADAR, RSAD2, OAS1, EIF2AK2, SAMD9L, ERAP1, SP140L, CFH, IL15, IRF9, RBM43, OAS3, CD74, DDX60L, OASL, IFI44L, PARP10, CD274, CMPK2, PHF11, IFIT1, PARP15, IFIT2, TRIM25, IFI6, TMEM62, PARD3
Column: ppat.1012530.s012.xlsx-Cerebellum_UP_genes-Cerebellum_3dpi_UP-regulated_genes

Genes (265): LRRC8B, DYNLT1, CD274, XAF1, BHLHE22, DNAJB1, PARP12, STX1B, OAS2, NAP1L2, SPATA2, GPBP1, RGL2, H2AC6, OTUD1, IFI44L, ZCCHC2, XBP1, MIDN, PARP10, ZFP36L1, RNASE6, KBTBD11, STRC, NBN, DHX58, EPSTI1, IFI16, TAF7, SDR39U1, C1QC, IRF1, NHERF1, SLC20A1, GLRX, ELOVL5, APOL2, HNRNPA2B1, ZNFX1, DEK, TENT4A, PHF11, DTX3L, ETV7, IFI27, CDH19, ZC3HAV1, CALCOCO2, SP110, HSPH1, HSPA4, IFI44, TMEM50A, PPARGC1A, PSME2, MPP4, CMPK2, RAB39A, PLAC8, SAMD4A, TOMM5, UBAP1L, SP140L, MLKL, PRNP, TRIB1, CGAS, NUB1, PSMA4, RDH10, ANKFY1, PARP9, GNB4, ATP13A2, PARP15, NFKBIZ, ADAR, LYPLAL1, PPID, MX1, ERAP1, TRIM14, REX1BD, PARP14, LAP3, RASL11A, HSP90AA1, HSPA8, NRN1, CD99, MARCHF1, MAX, CD68, TNFAIP3, GFAP, IFIT5, SPATA6L, IRF2, SLC25A5, TMED7, GRIN2C, NFKBIA, UBE2L6, SDHB, IDO1, TPT1, MED17, SIX4, HMGB1, RIGI, HSPA1A, UBE2QL1, SERPINA3, HERC5, ARPC5, SP100, TNFSF10, P3H1, MCL1, CHI3L1, CES2, FAM111A, ZNF267, MITD1, RNF213, TENT5A, ZNF559, GIMAP4, CHORDC1, IFIH1, STARD4, RFK, FOS, TUBB2B, MYOM2, CLIC4, RNF114, TRIM22, IFIT1, PML, PSMF1, NAMPT, AK4, B2M, CFL1, ZC3H10, PRR3, IRF9, PI4K2B, IFIT2, CD163, KIAA0513, DDX60, CTNNAL1, SAMHD1, CNP, TAF9B, DNAJA4, F3, TMX1, ACSL4, MX2, MOV10, PTCHD1, HSP90AB1, PCBD1, PSMG2, ETV6, GCH1, IL18BP, TLNRD1, ZFAND2A, MT-ND1, STAT3, SRGN, HECTD2, STAT2, PNPLA2, OLFM1, DDX60L, STAT1, SAMD9L, IFI6, UBA7, SERPING1, PARP4, EIF2AK2, BTN3A3, TUBA8, DMAP1, IFIT3, NME4, TMSB10, ZNF436, NAGK, OTUD4, WARS1, TAPBP, SCLT1, PNPT1, USP18, RIPK1, HSPA5, PCDHB4, IL15RA, BAG3, TMEM167B, HSPA4L, MRFAP1, CDK18, LAMP1, APEX2, RIT1, HSP90B1, XRN1, OAS3, TMEM80, SPP1, CXCL10, TIMCC, CNN3, MPEG1, TRIM25, PSMA2, FMR1, RER1, SLFN5, RSAD2, SFMBT2, GNG10, NMI, TAP2, ELF1, CD164, CIITA, RPL41, PLSCR1, NLRC5, ANXA1, TRIM5, APOL6, HERC6, CD44, TAP1, TCEAL9, BST2, MDGA1, HSPD1, STRN4, SLC38A5, SOD2, DNAJA1, SLC25A28, RPL28, PANX1, JAK2, IFNAR2, BTN3A1, CALR, RGS1, LONRF1, RBM43, CD48, IFT22, HYOU1
Column: ppat.1012530.s012.xlsx-Cerebellum_UP_genes-Cerebellum_7dpi_UP-regulated_genes

Genes (24): ARSD, DDX60, HERC5, PDE1C, BTN3A1, NABP1, DYSF, TEX14, ARHGAP15, PLAC8, EPSTI1, ZC3HAV1, ADAMTS16, ASS1, GPR143, HERC6, CNTLN, B2M, PARP9, PARP14, DDX60L, RIGI, CD274, NLRC5
Column: ppat.1012530.s012.xlsx-Cerebellum_UP_genes-Cerebellum_14dpi_UP-regulated_genes

Genes (6): ACTA1, PTPRJ, MYL1, VEPH1, CP, GPR143
Column: ppat.1012530.s012.xlsx-Cerebellum_UP_genes-Cerebellum_21dpi_UP-regulated_genes

Genes (155): SLFN5, IFIT5, OASL, STAT1, NEK8, GCA, FAM111A, DTX3L, PPP6C, RIGI, RPL7L1, DDIAS, SERPINA3, MOV10, HERC5, PODN, TRIM22, NUSAP1, CCDC9B, IL7, USE1, USP18, BLOC1S1, KIF11, ABI3, PSMG4, DHX58, IFI44, PLEKHA4, DPH2, EPSTI1, LGALS3BP, ANKRD37, HERC6, SP100, NUDT1, NKPD1, PHF11, JMJD4, SRGN, TRIM14, ADAR, CPT1B, CP, TAP1, SCIN, WFDC2, IFIT3, EIF2AK2, BUB1, TFIP11, CHST14, CLPP, OAS2, ETV7, B2M, C1QB, PARP12, KCTD11, DRAM1, GPR141, EFEMP2, APOBEC3G, LXN, TIMD4, TNFSF13, CHRNA3, OAS1, TAPBP, DDX60L, RNF213, SP110, IFI27, IFIT2, CASP4, SIGLEC1, DTL, ISG20, ZC3HAV1, RRM2, LYZ, SAMHD1, BTK, RSAD2, ADAM29, SNRPB2, ERAP2, CD3E, ZNF185, SLFN12L, CXCL11, CMPK2, MPEG1, BRCA2, XAF1, ZNFX1, CYBB, MX2, PSME1, IFIT1, APOL2, IRF1, ZNF629, GCH1, MYOT, BATF2, NLRC5, RGS14, OAS3, IFI44L, PML, BARD1, C1S, CHI3L1, TMUB1, SPI1, PARP9, ALDH1B1, PARP14, TMSB10, APOL6, RUNX3, PI4K2B, DDX60, ICOS, SCIMP, CD69, UBASH3A, MX1, UBE2L6, HELZ2, TYR, IFIH1, IFI6, ZNF595, STING1, TRIM25, TLR3, ARHGAP30, RBM43, SAMD9L, LAMB4, PARS2, TRAPPC3L, TNFSF13B, STAP1, GPER1, STAT2, BTN3A3, EMP3, FGFBP3, JCHAIN, SAMD9, MKI67, NOP10
Column: ppat.1012530.s012.xlsx-Brainstem_UP_genes-Brainstem_3dpi_UP-regulated_genes

Genes (128): FRMPD2, IFIH1, IFIT1, CBR4, OAS1, PI4K2B, RIGI, IFI6, FAM216B, ACSM5, BTN3A3, PARP14, IFIT2, ERAP1, CMPK2, APOL6, ITK, CD274, ZC3HAV1, TRIM25, IFI27, ZBP1, PLAC8, SIGLEC1, CASP5, ZNFX1, OAS2, USP18, DDX60, IFI44, STAP1, EGF, CCDC69, PARP12, PHF11, PARP9, TSHR, IFI44L, WARS1, HERC5, SAMD9L, RASSF9, LRRC36, PSMB8, IL18BP, OASL, SKAP1, STX11, DTHD1, PML, ADAR, SAMHD1, PHYHD1, NOXRED1, DHX58, DDX60L, PSMB9, SYTL3, SP110, BAK1, BATF2, H2AC6, SAMD9, TAFA1, RUNX1, SP140L, APOL2, SP100, LYZ, TTC6, GBP3, PARP15, THEMIS, ERAP2, TRIM22, IDO1, TNFSF13B, LGALS3BP, IRX2, STPG2, MX2, SLFN5, CXCL9, HELZ2, B2M, SERPING1, EPSTI1, STAT1, CXCL11, TAP1, KLHL6, CXCL10, NLRC5, OAS3, LMNTD1, RNF213, STAT2, TRIM14, IFIT3, DDC, IFIT5, APOL4, BTN3A1, ETV7, FRRS1, EIF2AK2, CIITA, UBE2L6, RBM43, MOV10, CCDC146, MX1, IRF1, CGAS, FAM163A, SLC6A4, TAPBP, CFAP299, XAF1, DTX3L, NMI, HERC6, SECTM1, GIMAP8, ISG20, GIMAP4, RASGRP1, TRIM21
Column: ppat.1012530.s012.xlsx-Brainstem_UP_genes-Brainstem_7dpi_UP-regulated_genes

Paper: PMC11753669 (part 1 of 2)
